Gene lists read by software from the paper's tables and supplementary files (Rummagene). Names were converted to human gene symbols, whatever the organism studied; row order is not kept.

Genes (31): NAB2, STX1A, SERPINB2, BCL2A1, IL1R1, EREG, CD9, THBD, PDE4B, PTPN7, CCL2, IRAK2, TNFAIP3, ATF3, CCL20, DUSP2, CXCL2, CCL7, ADM, EMP1, IL6, CDC42, TNF, MAPK6, FABP5, DHRS3, PTX3, MAFF, MXD1, PTGS2, BTG3
Column: 40345_2015_Article_37.nxml--Gene_symbol
Caption: was isolated from purified monocytes and to obtain c-DNA for quantitative-polymerase chain reaction (q-PCR), **1**  List of genes with corresponding proteinsInflammationATF3BCL2A1CCL20CXCL2DUSP2EREGIL-1βIL-6PDE4BPTGS2PTX3TNFTNFAIP3Chemotaxis/adhesion/differentiation/motilityCCL2CCL7CDC42DHRS3EMP1MAPK6NAB2PTPN7STX1AOtherADMBTG3CD9FABP5HSPA1/HSPA1BIL-1αIL1R1IRAK2MAFFMXD1RGCC32SERPINB2THBD

Paper: PMC4574035
